Paper: PMC12181783
Source: Rummagene, which extracts columns of genes from supplementary tables. Genes are given as human symbols even where the study used another organism, and not in the table's order.

Column: jamanetwopen-e2515793-s001.pdf-4-Unnamed_3
Genes (6): BAG3, DSP, LMNA, TNNC1, TNNT2, TTN

Column: jamanetwopen-e2515793-s001.pdf-6-Unnamed_3
Genes (5): BAG3, LMNA, MYH7, TNNT2, TTN
